Gene lists read by software from the paper's tables and supplementary files (Rummagene). Names were converted to human gene symbols, whatever the organism studied; row order is not kept.

Genes (361): A2M, ABCC3, ABCG1, ABHD12, ACAP1, ACKR1, ACTB, ADA2, ADAM28, ADAMTSL4, ADARB1, ADGRE1, ADGRE2, ADGRE5, ADISSP, ADRB2, ADTRP, AEBP1, AGRP, AKNA, AKR1A1, AKR1C2, AKR1C3, ALDH2, ALOX5, ALOX5AP, AOAH, APIP, APOC1, APOC2, APOE, AQP9, ARHGAP26, ARHGAP45, ARHGAP9, ARPC3, ARRDC4, AXL, B3GNT5, BCL2A1, BIN2, BLOC1S2, BOK, C1orf162, C3, C7, C8B, CAVIN2, CCDC69, CCDC88A, CCDC88B, CCL18, CCL19, CD300E, CD37, CD3D, CD52, CD69, CD81, CD86, CDCP1, CEBPD, CHIT1, CLEC10A, CLEC7A, CLU, COL6A6, CORO1C, COTL1, CPA3, CPVL, CRIP1, CSF2RB, CSF3R, CSTA, CTSG, CXCL14, CXCL16, CXCL2, CXCL3, CXCL8, CXCR4, CYP27A1, CYRIB, DAPK1, DEPP1, DES, DOCK8, DOK2, DOK3, DUSP1, DUSP6, EFEMP1, EGR1, EGR2, ELF3, ELN, ENPP4, FABP4, FAM89A, FBLN1, FBLN2, FBLN5, FBN1, FBP1, FCER1A, FCGR3B, FCN1, FFAR4, FGD2, FGR, FLVCR2, FNBP1, FOSB, FOXP1, FPR1, FPR2, FSTL1, FXYD6, GAA, GABARAP, GAPT, GATA2, GCHFR, GDF10, GFRA1, GLDN, GLIPR2, GMFG, GNLY, GPBAR1, GPC3, GPCPD1, GPD1, GPNMB, GPR183, GPX4, GRAP2, GRINA, GRK2, GSTO1, GSTP1, H2BC9, H4C4, H4C9, HBA1, HBA2, HBEGF, HCAR2, HCK, HDC, HEATR5B, HK3, HLA-DRB1, HLA-DRB5, HNRNPDL, HPGD, HSPA8, IER2, IGFBP2, IGFBP7, IL17RA, IL1B, IL33R, IL6R, INHBA, INMT, IQCN, IRF8, ITGAX, ITGB8, JAML, JCHAIN, JUNB, KCNA3, KCNAB2, KIT, KLF4, KLHL6, KRT15, KRT18, KYNU, LAMA2, LAMTOR1, LBH, LGALS2, LILRA5, LIMD2, LIPA, LITAF, LPL, LPXN, LRPAP1, LSP1, LST1, LTA4H, LTB, LTBP2, LTBP4, LTC4S, LTF, MAN2B2, MARCO, MCEMP1, METRNL, MGAT1, MINK1, MLPH, MME, MMP19, MMRN1, MNDA, MOB3B, MOGAT1, MS4A2, MXD1, MYO1G, NBL1, NCEH1, NCF2, NCKAP1L, NDST2, NFAM1, NKD2, NKG7, NR1H3, NRGN, NUCB1, OAZ1, OLR1, OPN3, OSM, OVCH1, P2RX1, P2RY13, PABPC1, PCOLCE2, PDE1B, PGD, PHACTR1, PI16, PKIB, PLA2G7, PLBD1, PLCB2, PLD3, PLD4, PLEKHO1, PLVAP, PNPLA2, PNPLA6, PODN, POR, PPARG, PPBP, PPP1R14A, PPP1R18, PRAM1, PRF1, PRSS21, PRSS23, PSD4, PSMB10, PTGDS, PTGER4, PTGIS, PTPN18, PTPRO, PYCARD, RACK1, RASGEF1B, RASSF5, RBP4, RELT, RETN, RGCC, RGS13, RGS19, RGS2, RHEX, RHOB, RIPOR2, RMDN3, RNASE6, RNF149, RUBCNL, S100A8, S100B, SCD, SCGB1A1, SCGB3A1, SCN7A, SELPLG, SERPINA1, SERPINB9, SERPINE1, SERPINF1, SFRP4, SFTPB, SFTPC, SGK1, SGMS2, SH3TC1, SIGLEC6, SKAP1, SLAMF8, SLC26A11, SLC31A2, SLC34A2, SLC45A3, SLC47A1, SLC48A1, SMAP2, SMCHD1, SOD3, SORL1, SPG21, SPN, SPNS1, SPOCK2, SPON1, STAC, STAT5A, STEAP2, STX11, STXBP2, SULF1, SYK, SYNGR2, TALDO1, TAPBP, TBX4, TCF21, TCIM, TEDC1, THBD, TLR8, TMEM150B, TNFAIP2, TNFRSF1B, TNFSF12, TPSB2, TREM1, TRPV2, TSPAN33, TSPAN8, TSPO, TUBA4A, TXNDC12, UBASH3B, UBD, USF2, VASH1, VASP, VCAN, VSIR, VWA5A, WDFY4, ZFP36, ZFP36L2, ZNF589
Column: 41467_2026_74603_MOESM6_ESM.xlsx-Figure_6B-Figure_6B_Venn_infiltrating_vs_excluded_genes

Paper: PMC13470005
